Paper: PMC10863013
Source: Rummagene, which extracts columns of genes from supplementary tables. Genes are given as human symbols even where the study used another organism, and not in the table's order.

Column: media-2.xlsx-Table_S3-closest_gene
Genes (58): PRRC2C, TEX29, UNC5D, KLHL29, CTBP2, CADM2, LPCAT4, E2F3, KIT, ZBTB7A, CRTAC1, ESRRG, HCRTR2, BCL11A, MKRN1, RTN4RL1, ADH1B, ZCCHC4, NUPR1, ADGRB1, LY6H, DNAJC1, DAXX, BARHL2, NAALAD2, NOB1, ADGRB3, TENM2, DHX35, MTMR2, PPP2R2D, FAM53A, GCKR, ZDHHC21, GRIA1, PACS1, CCT3, LONRF2, RGS7BP, MAML3, PSEN1, SGSM2, HIVEP2, HS3ST4, SHTN1, TSC1, TFAP2D, FOXP1, VDAC2, RABGAP1L, HSD17B12, STMND1, NTRK2, SDCCAG8, MSANTD1, SLC39A8, H2AC8, PABPC4
